Paper: PMC12835543 (part 1 of 2)
Gene lists read by software from the paper's tables and supplementary files (Rummagene). Names were converted to human gene symbols, whatever the organism studied; row order is not kept.

Column: JCSM-17-e70197-s001.xlsx-Table_S1-Table_S1_The_TWAS_analyses_results_of_longevity_age_90th_survival_percentile_in_multi-tissue_through_joint-tissue_imputation; JCSM-17-e70197-s001.xlsx-Table_S1-Unnamed_1
Genes (23): BLOC1S1 TAFA1 BCAM SIX5 APOC4 DAP3 LRRC37A2 GIPR APOE CRHR1 TDRD12 CENPW ORMDL2 UBE2I CHST11 CEP89 APOC1 MICALL2 NECTIN2 MMP19 TOMM40 WNT3 APOC2

Column: JCSM-17-e70197-s001.xlsx-Table_S2-Table_S2_The_TWAS_analyses_results_of_longevity_age_99th_survival_percentile_in_multi-tissue_through_joint-tissue_imputation; JCSM-17-e70197-s001.xlsx-Table_S2-Unnamed_1
Genes (13): TPM2 NECTIN2 CDKN2B APOC4 KIF13B APOE GIPR CDKN2A HMBOX1 APOC1 ZNF222 BCAM TOMM40

Column: JCSM-17-e70197-s001.xlsx-Table_S3-Unnamed_1
Genes (352): SNAPC4 EIF6 AQP9 LCORL MMP24OS TCIRG1 ACSS2 VARS2 CACHD1 IFT88 MFSD6 UBXN4 ZNF268 NXN C4B INF2 NTHL1 PROCR BCKDHB HAS2 RAB29 SLC38A2 SENP1 HLA-DQB2 HOXB3 PM20D1 DYM DYNLT2B BHLHE22 MAL2 IRAG2 RASA2 EPB41L4A PPIH MAP1LC3A EBNA1BP2 CPXM1 DNAJC13 GHR IQANK1 PKD1 ATP1B2 ARHGAP27 LEP NDUFS3 GMEB2 LY6G6C RBM12 RAD9A NALF1 ZBTB4 RYBP TSEN15 POLD3 LST1 ATP6V1G2 MAP3K7CL HUNK LRRN1 DRC2 TNFRSF11B CAMK2G KIF3C CD247 ABHD16A MRFAP1 NCOA6 NHERF2 MAPKAP1 STRADA CRCP RIF1 PPARGC1A SLC45A3 RHBDL3 SLC39A13 ANKS1A CYP17A1 PSMC3 PDLIM4 OIP5 GATB DIS3L2 ASB8 TNF ANO10 C18orf32 IRF2BP1 BRD3 CCDC47 VARS1 RAB3GAP2 PDE6H RHEBL1 ZNF678 LY6G5B PSMC5 SNRNP25 GGT7 ZNF641 MCUR1 CBX5 CEP120 CCDC146 PSORS1C2 EDEM2 THY1 PCMT1 NPFF CYP21A2 APOC4 DDN DYNLRB1 LATS1 FBXL18 PLCD3 TNIK EHMT2 GH1 JSRP1 C9 SFTA2 ZNF227 STK16 C5orf63 NUP43 CSNK2B CFAP144 TMEM229A ISLR2 FSCN2 MPIG6B FOXN2 HLA-DQA1 FOSB APOM PSTPIP1 CHRDL2 NCAPG HOXC8 WBP11 PCED1B SLC22A4 AOPEP HLA-DRB1 P4HA2 SLC41A1 TESPA1 ERG PRSS3 SPG7 USP2 PDIA5 COLGALT2 ARF5 SACK1H ITCH IRF1 GALNT13 TCF12 JHY TEAD1 MYBPC3 ATF6B KCNH2 TAOK1 PBX2 RPS2 ALDH1A2 TIGD2 DOT1L LTA L3MBTL3 PRRC2A ARHGAP24 NOTCH4 DDX42 HLA-DQB1 HLA-DQA2 SPDYE6 DCAF16 PRKCA TEAD3 SFXN2 MMP24 AS3MT NFS1 PAM GIN1 INVS MYH7B GINM1 SNAP47 SLC44A4 LIMD2 KATNA1 PUM2 WDCP LRRC4 HEXIM1 PLAU RFC1 SACK1C GPANK1 PIGU BTNL2 NME2 ART4 ZNF233 RAP1GAP ZBTB38 PRXL2A DCST2 TUBB2A SLC22A5 TGFA CELF1 CENPO TNFSF12 NDUFC2 NUP160 PIGW PPARD JMJD4 IGFBP2 ARHGDIB PRKAG1 MYO18A DAB2 DAXX TSC2 TP53INP2 SF3A2 PNRC1 KMT5B ZBTB12 GDF5 SMARCD2 CD79B SSR3 STRN3 NACC2 RNF144B SLC38A1 TCP11 HSPA1B RELT NDUFA5 POLR2A KCTD14 HLA-DRA ARHGEF40 MYEOV AMZ1 CBX4 BAG6 HSPA1L GBE1 COL2A1 MADD FARS2 C11orf68 IRF5 ORAI2 TULP4 ADAMTS17 TMEM43 MSH5 WNT3 RAPSN USP35 NR1H3 ZSCAN4 FAM180B NPTX2 SLC35D3 HLA-DRB5 ECRG4 MCM6 MGP CHRNB1 PLAG1 KDM2A NEU1 PPIP5K2 FKBPL SMOC1 IL20RA CRHR1 C12orf60 MAP3K3 P2RY6 UQCC1 EZH2 NMT1 SND1 ERCC6L2 RAB26 TRPC4AP CHST10 NCOA1 HNRNPH3 VDR ERP27 ACBD4 PM20D2 AOC1 SMCO3 INAFM2 EGFL8 USP3 GSS PLEKHM1 HECA SBF2 FGL2 TRAF7 DDAH2 APBB1IP IFT25 NUCKS1 H2AJ C2 TNRC6B EPB41L2 PACSIN3 KCTD7 CFB SDC1 PPT2 MTCH2 MAPT C1QTNF4 IL13 FBXO38 RBM14 HDAC9 PRRT1 PPP5C RING1 GNA12 SPPL2C NUDT15 TMOD4 SLC5A11 HOXC6 FKBP11 TSBP1 MYL9 DXO AGPAT1 CEP250

Column: JCSM-17-e70197-s001.xlsx-Table_S4-Table_S4_The_TWAS_analyses_results_of_muscle_weakness_Foundation_for_the_National_Institutes_of_Health_in_multi-tissue_through_joint-tissue_imputation; JCSM-17-e70197-s001.xlsx-Table_S4-Unnamed_1
Genes (44): EPB41L4A ALDH1A2 DYM ERP27 SACK1C ADD2 TRIP12 TGFA ZG16B THY1 NDUFC2 SDC1 GMPPA JMJD4 ALOX5AP TULP4 CYP17A1 EPB41L2 HLA-DRB5 NALCN SNAP47 PPP1R9A CCDC47 CD79B HEXIM1 TMEM229A MCM6 INAFM2 PRLR BTNL2 SFXN2 CCDC146 AOC1 ZNF678 ZSWIM5 HLA-DQA1 NMT1 HLA-DRB1 UQCC1 GDF5 HLA-DQA2 AS3MT ARHGDIB MGP

Column: JCSM-17-e70197-s001.xlsx-Table_S5-Unnamed_1
Genes (47): SARNP MPV17L BCL3 DMWD SNX3 GEMIN7 GDF11 ZDHHC4 NSF GABPA TOMM40 TRAPPC6A RSPO3 CKM PEG10 CLPTM1 RELB CDK2 TMUB1 CEACAM16 NECTIN2 BLOC1S1 BCAM ID1 SGCE CEACAM19 FBXO46 ARL17A UBE2I MAPT DMPK PPP1R37 USP53 APOC1 ZNF296 CEBPG RDH5 CEP89 ADRA1B LRRC37A2 RAB5B CEP57L1 MRNIP MMP19 TRMT11 ESYT1 APOC4

Column: JCSM-17-e70197-s001.xlsx-Table_S6-Unnamed_1
Genes (19): BCAM APOC1 CDKN2B RIC8A NECTIN2 HEG1 PPP1R37 BCL3 BET1L CDKN2A TRAPPC6A APOC4 ZNF296 CEACAM19 TOMM40 ID1 ARL17A RELB GEMIN7

Column: JCSM-17-e70197-s001.xlsx-Table_S7-Unnamed_1
Genes (427): ENDOU PLSCR3 C18orf32 P4HA2 CYP17A1 ARL3 RAD9A ROMO1 SMUG1 DCAF16 LIPG IL5 KCNE3 RPL17 STRA6 ARFGAP2 SLC38A1 C12orf60 TMEM40 ERGIC3 SNAP47 UBE2Z H4C16 DNAJC27 DYM MAP3K5 RIF1 RNF169 NCOA1 STRADA EPS8L1 MCM6 OBSCN MCUR1 ZNF800 EIF6 ACE EPB41L4A HOXB6 NCAM2 ACSS2 TIPE3 LATS1 RFX7 SPI1 TMEM229A DUSP19 IZUMO4 PTPMT1 NUP43 TEAD3 DAZAP1 C10orf95 IBA57 SENP1 CASKIN1 SND1 UQCRQ JMJD4 PIGU PLEKHF1 VSIG10L SKIDA1 RAB7B MTCH2 SLC5A11 HOXB5 RBBP8 DDN EIF2S2 PTPRJ GNAI1 CPXM1 ATP9B NEB DIO2 CENPO MRPS34 ECRG4 SNX24 ACVR2B BRSK1 HDAC9 GH1 KDM2A MUCL1 CCNT1 NR2F6 ASIP SNAPC4 NCF2 SLC68A1 RBM12 TCF12 TNRC6B CCNE1 KCNMB4 SLC41A1 FAM180B APBB1 CBX4 KCNH2 HOXB3 ACP2 SUPT6H KATNA1 TSHR ADAMTS17 KTN1 TTN RTEL1 NDRG3 C1QTNF4 TSEN15 DIO1 ISLR2 RAB29 ZNF19 APOE MRPS18A MNS1 POLD3 HSPA4 CALCOCO1 HOXB2 NPTX2 FYB1 HAS2 TEDC2 DCAKD TMEM106C CCDC47 L3MBTL3 ICAM2 NDUFS3 MAP3K14 MAP7 MED31 HSD17B3 GGT7 PKD1 TMEM200A PPP1R21 SP4 SMARCD2 CEP250 DYNLRB1 TRAF7 CLEC4F GBE1 WSCD2 PKIA SLC48A1 NDC1 MADD DPYS CERKL ART4 MMP24OS ZNF664 HOXC8 ZBTB4 NHSL1 AP3D1 HBB CAMKK2 FBN3 TNRC6A E4F1 TP53INP2 C1QL1 AMZ1 FLOT2 LILRB3 CCNF ADD2 LYLDT1 TACO1 ERP27 VIPR1 HOXC6 CYP19A1 CBX2 SCAF4 GBF1 SIGLEC9 NFKB2 TGFA GPR84 AGBL2 FICD IRF1 NPPC AS3MT KLK7 PPP1CA RAPSN MAPK8IP3 ARHGAP27 HOXB7 LURAP1L EEF1AKMT1 AOC1 UBE2R2 KCTD11 NANOS2 ZNF678 BCKDHB PDE6H DCD RASA2 TMEM176A CGNL1 SLC38A2 NTN3 CCDC146 ZNF142 AOPEP NPW SLC35D4 ITGA5 OSBPL6 PCYOX1 NME8 ADCY3 GMEB2 IGFALS MMP24 ZBTB38 MYBPC3 FNIP1 NEUROD1 ORAI2 ALOX5AP C1orf35 PPEF2 PRDM4 TNPO3 IGF2BP2 SMCO3 TRPC4AP ATXN7L1 KIF1B HOXB9 BRICD5 FBXL18 SLC39A8 SFXN2 MYH7B RIBC2 DOT1L DDX42 CD79B EDEM2 MYO18A TULP4 DIS3L2 SLC22A5 LPCAT4 ACTB BLID RPL3L ULBP1 EFR3B BRD3OS ERN1 CBX5 THRSP DCAF7 RNPS1 ANKRD13B KBTBD4 TRAPPC6A IKZF2 TMEM171 MAGOH RICTOR ZNF341 PSMC5 PSMC3 H2AJ PROCR CLSTN1 RGL1 RERG HOXC5 SLC22A4 PPP1R9A NTHL1 SMAD7 ITCH UBXN4 LIPT2 HOXC4 ENPP1 SSH3 TEX2 HOXC9 ISLR PLVAP KMT2D THY1 ZNF280D ZNF641 HBE1 FNBP4 MGP CEP120 CD68 RAB26 SBF2 AQP9 MPDZ MAP1LC3A NFS1 CRYL1 HEXIM1 SRSF12 AAR2 SYNGR3 TRMT1L PPARD IRF2BP1 FAM184B NDUFC2 STRN3 IQUB COPZ1 AKTIP C2orf42 NHERF2 RANBP9 ID1 TBC1D24 CELF1 MPDU1 TLNRD1 NEU3 CPED1 TCP11 PRR29 KCNH6 PSTK SRMS SLCO2B1 CMKLR1 SGO1 NT5C2 TIA1 ANKRD13D HOXA5 GINM1 GADD45B UQCC1 MYPOP SF3A2 AP4E1 NME3 LRRC37A C1QTNF3 RBM39 SEC23A NMT1 CHST10 NUCKS1 COL27A1 SCN4A PCBP1 MAL2 RNF144B LRRC42 ALDH1A2 ATP5MK NUDT15 LMOD2 PPME1 TSC2 IL13 PHF20 SPAG4 WBP11 ECEL1 MRPL17 LIMD2 PPP1R1A GDF5 ASB8 SLC39A13 C11orf86 C5orf63 CHRNB1 GSS PLBD1 RAB5IF SACK1C MOB3A WNT9A PTPRO NUP160 ARHGDIB CHRDL2 PDLIM4 NR1H3 ORC5 ATF7IP GPD2 ERAL1 FAM222B SMOC1 MAP3K3 LIPC FOXA3 NUFIP2 GIN1 PGP PM20D1 KCTD21 GJC1 PM20D2 RND1 AQP8 AHCY GJC2 ANO8 MEGF10 SHBG ADSL

Column: JCSM-17-e70197-s001.xlsx-Table_S8-Unnamed_1
Genes (54): SLC68A1 TMEM176A KCNH2 MGP PCYOX1 SLC39A8 TRAPPC6A ART4 ATP2C1 CYP17A1 PDE6H ADD2 GDF5 TGFA JMJD4 EPB41L2 OSBPL6 LIPG SLCO2B1 KRT2 POLD3 TIA1 C2orf42 PCBP1 AQP9 ZNF678 DYM KCTD21 DAZAP1 THY1 BLID ARHGDIB PPP1R9A SMCO3 ADSL MAP3K14 POMZP3 PPP2R5C TMEM229A RPL17 HEXIM1 PHF20 NMT1 ARHGAP15 MYH7B UQCC1 ID1 GJC2 DCST1 CHRDL2 SNAP47 RNF169 CLEC4F AOC1

Column: JCSM-17-e70197-s001.xlsx-Table_S9-Table_S9_JTI_and_FUSION_identified_10_genes_of_longevity_age_90th_survival_percentile; JCSM-17-e70197-s001.xlsx-Table_S9-Unnamed_1
Genes (10): APOC1 MMP19 LRRC37A2 BLOC1S1 UBE2I TOMM40 CEP89 APOC4 NECTIN2 BCAM

Column: JCSM-17-e70197-s001.xlsx-Table_S10-Table_S10_JTI_and_FUSION_identified_8_genes_of_longevity_age_99th_survival_percentile; JCSM-17-e70197-s001.xlsx-Table_S10-Unnamed_1
Genes (7): APOC1 BCAM TOMM40 CDKN2B NECTIN2 APOC4 CDKN2A

Column: JCSM-17-e70197-s001.xlsx-Table_S11-Table_S11_JTI_and_FUSION_identified_161_genes_of_muscle_weakness_EWGSOP; JCSM-17-e70197-s001.xlsx-Table_S11-Unnamed_1
Genes (153): RAD9A CELF1 NCOA1 KDM2A C12orf60 MYBPC3 NTHL1 GGT7 L3MBTL3 GINM1 ADAMTS17 MAP1LC3A DYM PKD1 FAM180B DCAF16 ALDH1A2 LIMD2 RAB26 MAP3K3 GH1 GDF5 ISLR2 NMT1 TCF12 MADD POLD3 MYH7B TULP4 AQP9 MMP24 IL13 CEP250 TCP11 SLC22A4 CCDC47 ASB8 C1QTNF4 FBXL18 PDE6H SLC5A11 TRPC4AP ART4 LATS1 TP53INP2 RAB29 EDEM2 AOC1 GSS ZNF678 SLC41A1 PDLIM4 MCM6 CHRDL2 NUP43 PSMC3 SMARCD2 HDAC9 CHST10 CBX4 SFXN2 STRADA TSEN15 HOXC8 TRAF7 GIN1 MAL2 TSC2 HOXC6 STRN3 NPTX2 SND1 MGP RASA2 NUDT15 DDN NR1H3 ZNF641 KATNA1 HAS2 ZBTB4 CPXM1 SMCO3 CENPO ACSS2 CCDC146 CD79B CEP120 EIF6 SBF2 PSMC5 MCUR1 NUP160 SLC38A1 NFS1 C18orf32 P4HA2 PIGU PROCR RAPSN NDUFC2 NUCKS1 DDX42 SACK1C CHRNB1 BCKDHB DYNLRB1 DIS3L2 SF3A2 NDUFS3 HEXIM1 AS3MT ITCH JMJD4 GMEB2 UQCC1 MTCH2 SNAP47 TNRC6B PM20D2 CBX5 SENP1 THY1 CYP17A1 PM20D1 RNF144B UBXN4 ERP27 IRF1 TMEM229A TEAD3 SNAPC4 SLC22A5 RIF1 ZBTB38 HOXB3 C5orf63 ORAI2 ARHGDIB AMZ1 KCNH2 SLC39A13 DOT1L TGFA EPB41L4A PPARD SMOC1 RBM12 IRF2BP1 WBP11 SLC38A2 ARHGAP27 GBE1

Column: JCSM-17-e70197-s001.xlsx-Table_S12-Table_S12_JTI_and_FUSION_identified_19_genes_of_muscle_weakness_FNIH; JCSM-17-e70197-s001.xlsx-Table_S12-Unnamed_1
Genes (18): HEXIM1 GDF5 DYM TGFA EPB41L2 ADD2 TMEM229A NMT1 THY1 AOC1 ARHGDIB CYP17A1 SNAP47 ZNF678 MGP UQCC1 JMJD4 PPP1R9A

Column: JCSM-17-e70197-s001.xlsx-Table_S14-Table_S14_MAGMA_gene-based_test_identified_6_significant_genes_associated_with_longevity_age_99th_survival_percentile; JCSM-17-e70197-s001.xlsx-Table_S14-Unnamed_1
Genes (6): TOMM40 APOE CAMKMT NECTIN2 KIF13B APOC1

Column: JCSM-17-e70197-s001.xlsx-Table_S15-Table_S15_MAGMA_gene-based_test_identified_170_significant_genes_associated_with_muscle_weakness_EWGSOP
Genes (163): LY6G5B HOXB3 NFE2 ATF6B TMEM174 ALDH1A2 HLA-DRB1 PPT2 H2AJ SPI1 GGT7 DDX42 IGSF9B PKD1 MPPED2 NTHL1 CSNK2B SCN4A GDF5 SLC39A13 HEXIM2 NPIPA5 TCF12 LIMD2 HSPA1L ID4 GSS CENPO MAP3K7CL SNX13 TP53INP2 CELF1 CABLES1 PRRC2A DYNLRB1 UXS1 ZBTB4 SKIC2 TRAF7 AIF1 WHR1 DDAH2 OR5D13 HLA-DQA1 SIRAL2 P4HA2 LATS1 UQCC1 SENP1 HLA-DRB5 UBE4B RELB MAP3K3 FBXL18 PIGU NUCKS1 RAB29 CD79B TSEN15 OR8J3 KATNA1 ERP27 PEAK1 LVRN CYP21A2 MMP24 SLC44A4 SLC22A5 EPB41L4A LY6G6C C1QTNF4 TGFA PPEF2 NCAPG UBE2R2 THRSP UBAP2 TNXB TSC2 NCOA6 EHMT2 ZNF678 NHERF2 AOC1 ACSS2 PRRT1 THADA PBX2 ITCH DOT1L HNRNPA1 NOTCH4 GINM1 SACK1C IRF2BP1 NELFE MGP DYM C9 EIF6 TSBP1 NEU1 ZBTB38 CRHR1 MTCH2 TEAD1 MAP1LC3A RAB26 TNRC6A NACC2 L3MBTL3 CBX5 SPPL2C NMT1 C12orf60 ART4 VWA7 CEP120 EDEM2 MPV17L PTRHD1 ATP5MC2 ZNF280D DIO2 TCP11 GPD2 NUP43 TRA2B CYP19A1 AGER HLA-DRA MPIG6B CEP250 SLC22A4 PROCR COL2A1 BAG6 TACO1 LCORL ARHGAP27 COCH C20orf173 SLC35D3 GLIS1 NUP160 IRF1 RNF5 AMZ1 SMCO3 HLA-DQB1 EGFL8 NDUFS3 MYPOP BCKDHB NDUFC2-KCTD14 PSMC3 CCDC47 NFS1 MYH7B RBPMS FTO FNBP4 POLD3

Column: JCSM-17-e70197-s001.xlsx-Table_S15-Unnamed_1
Genes (163): NPIPA5 EHMT2 THRSP HLA-DRB5 UQCC1 HLA-DQA1 FNBP4 POLD3 HLA-DRA NHERF2 NUP43 THADA LCORL TNRC6A C1QTNF4 MYH7B TEAD1 BCKDHB MAP1LC3A TRA2B NFS1 NUP160 TNXB MPV17L RAB26 CENPO MAP3K3 ZNF280D NOTCH4 VWA7 RELB SCN4A ERP27 MAP3K7CL TSEN15 C9 NACC2 PRRC2A AIF1 PEAK1 UBAP2 HSPA1L TRAF7 SPPL2C PBX2 GLIS1 MGP ID4 DYNLRB1 HEXIM2 H2AJ SIRAL2 IRF2BP1 TSC2 DIO2 FTO NEU1 CABLES1 CCDC47 HNRNPA1 NDUFC2-KCTD14 EIF6 ZBTB4 DDX42 EDEM2 DYM FBXL18 CSNK2B OR8J3 ATP5MC2 CEP120 NCOA6 MPIG6B CD79B SLC22A4 HLA-DQB1 TGFA C20orf173 SKIC2 NTHL1 PRRT1 RAB29 LY6G6C MPPED2 ACSS2 L3MBTL3 UBE4B CELF1 NFE2 C12orf60 CYP21A2 LIMD2 LATS1 CEP250 GPD2 PSMC3 HOXB3 NUCKS1 PIGU MTCH2 NCAPG WHR1 EGFL8 TCF12 PPT2 IGSF9B UXS1 COCH SNX13 ARHGAP27 AOC1 PKD1 ZBTB38 SLC35D3 PPEF2 AGER ART4 GSS UBE2R2 SMCO3 EPB41L4A MMP24 ITCH RBPMS CYP19A1 CBX5 GINM1 ZNF678 DDAH2 SLC39A13 GGT7 SENP1 PROCR NMT1 SLC22A5 TSBP1 SPI1 AMZ1 SLC44A4 LVRN TACO1 IRF1 NELFE PTRHD1 ATF6B LY6G5B COL2A1 KATNA1 TMEM174 DOT1L BAG6 P4HA2 GDF5 ALDH1A2 TP53INP2 TCP11 RNF5 MYPOP CRHR1 NDUFS3 LY6G6F-LY6G6D HLA-DRB1 SACK1C

Column: JCSM-17-e70197-s001.xlsx-Table_S16-Table_S16_MAGMA_gene-based_test_identified_5_significant_genes_associated_with_muscle_weakness_FNIH; JCSM-17-e70197-s001.xlsx-Table_S16-Unnamed_1
Genes (5): TGFA HLA-DRB5 PBX2 DYM HLA-DQA1

Column: JCSM-17-e70197-s001.xlsx-Table_S17-Table_S17_The_cross-tissue_TWAS_analyses_results_of_longevity_age_90th_survival_percentile_through_UTMOST; JCSM-17-e70197-s001.xlsx-Table_S18-Table_S18_The_cross-tissue_TWAS_analyses_results_of_longevity_age_99th_survival_percentile_through_UTMOST
Genes (2228): GBX2 LRPPRC TMEM200C REEP1 CRYGC XBP1 SLAIN2 PDE1A RTN4R PDE6D PLK4 SOD3 ESS2 CDKN2AIP SULT1B1 IFIH1 LOXL3 ADH6 PAQR3 FAM117B DPY30 PDGFB PIWIL3 BOLA3 RAB12 FASTKD2 INPP1 RBX1 APOL4 ASB18 FGB EIF3L DAW1 REG1B LRBA VRK2 PPM1G GRID2 GABRA4 CPO ATOH8 CFAP184 RAB3GAP1 NUP50 LANCL1 RAPGEF4 HK2 GCFC2 SH2D6 ARHGEF33 CCSER1 ERVMER34-1 CENPE PIM3 ADAMTS3 SLC19A3 CREG2 ANKMY1 SLC23A3 DDX17 XPO1 THAP6 FGG PLA2G6 FRG2 UGT2B17 KLHL29 SIGLEC15 HORMAD2 SLC9B1 ASNSD1 GAK WFS1 AFG2A COL4A3 SPP2 REV1 ZRANB3 RTCB TLR6 TYW5 CYBRD1 FAM171B KLKB1 TM4SF20 CCT4 PAPOLG MEX3C KCNJ4 SACK1F SATB2 CABYR SRP72 MYL12A MAP4K3 INO80D SMARCB1 APOL6 INTS12 INPP5J ZCCHC2 IRF2 MSMO1 MOGS GCAT ATP8A1 DCAF5 ATP8B1 ESPNL FBLN7 RNF125 SH3YL1 SMAD7 PPP1CB NAA15 SP3 MOB4 RNF152 SETD7 NWD2 GMCL1 PLEKHA3 TRMT61B ACVR1 GAREM2 SRD5A3 MOCOS IFT54 C2orf72 FBLN1 CYRIA SERPINB4 COL4A4 SUCLG1 KCMF1 VSNL1 PARD3B GUF1 DUSP18 SLC5A4 SEMA4C PROM1 BCR NEK1 EXOC6B ELAC1 ARHGAP15 MAML3 GTPBP1 SCG2 ZNF70 ITGAV ZNRF3 NEUROD1 KIAA1671 SANBR ITGA4 PTPN2 KANSL1L CPT1B CFLAR TNS1 GPN1 B3GNT2 ZNF385B LETM1 UBE2E3 CBY1 CSN2 CFAP210 IDH1 XDH MTIF2 SEC14L6 LAPTM4A SERPINE2 RCHY1 MAPK4 TMEM17 CFI MYO18B MEMO1 GAR1 NRXN1 HSD17B13 TMEM182 NPC1 CACNG2 LRRTM1 NCKAP5 CXCL10 TYMP SPP1 RNF175 SCLT1 ZFYVE28 CHRNG MOGAT1 PI4K2B ATOH1 PRMT9 CPE HAND2 FHIP1A DGCR2 CDK15 WIPF1 PRSS48 UBE2K PAX8 DTYMK HES6 ORMDL1 PIGG EVC IL21 MFSD6 ALLC CNNM3 FBXO41 PKP4 ITM2C PSTPIP2 ALK VPREB1 RIF1 LAP3 TIGD2 EVX2 CYTH4 HS6ST1 ERFE ERBB4 PHF21B STK17B FMNL2 POTEI UCP1 BLTP1 CIDEA FBXO7 AFM REG1A HPGDS UPP2 NSG1 OSTC CRMP1 SALL3 CXCL8 ZCCHC4 ZDHHC8 IGFBP7 PDLIM3 ZNF396 LIMS1 ADH4 PARM1 PARVB THAP7 ITPRID2 SP140L KLF7 ITSN2 PLEK CRKL NAA11 FBXO36 PTRHD1 UCN CCNI HSPA4L LIPG REL ANKRD39 CEBPZOS RPRM TMEM131 CD38 SMARCA5 TMEM184C PPAT NDNF CNGA3 PPBP ARHGEF38 NPFFR2 DLGAP1 MEPE TTL PSD4 RPS3A HIBCH MROH2A WDR12 CCDC102B NICOL1 CRYGD MRPL30 GALR1 SLC9A4 CPSF3 C2orf69 NUP54 SMYD1 BMP3 SLBP WDSUB1 NUDT9 NXPH2 MYL5 KDR YPEL1 MAP3K2 NUDT6 CDK5R2 NBEAL1 ZNF827 CIMIP4 UFD1 GPR55 ZC3H15 KIT BBS12 IL15 PRDM8 PJVK KIAA0930 NSUN7 NDUFS1 COL3A1 FKBP7 CRYBB3 SLC30A6 CTNNA2 PIEZO2 IMP4 NPY1R GRHL1 NYAP2 H2AZ1 SREBF2 SLC75A1 TEF QRFPR OR6B2 MTERF4 ADD2 ERICH2 LAMA3 GASK1B EDAR VWC2L NR4A2 CASP10 GALNTL6 GKN2 PPIG RALB MAP4K4 GMPPA SNX25 MAPK12 ANKRD36C HAUS1 G6PC2 SLC35F5 LGALS1 EIF4E2 THSD7B PVALB MFNG TLR1 ARL5A NDC80 LTBP1 SFI1 FAHD2B CIMIP5 VWA3B NPY5R SLC25A1 SMIM31 GIGYF2 EGR4 HADHA HOXD11 UPK3A FAM193A SMPD4 KCNE4 MRTFA HADH SOWAHC IL36RN CRYGB ANKRD23 ANKRD29 UBR3 AUP1 C18orf54 DGUOK CIB4 CD8B CLK1 UGT2B28 MGARP FIP1L1 RPE HSCB SPARCL1 OLA1 PPP3CA BIK SLC20A1 SERPINB2 AASDH ST13 ELFN2 USP38 MOB1A SLC7A4 PES1 SLC26A1 DDIT4L GGT5 SAP130 GLRA3 PLCD4 MAP3K19 TANC1 TSPO PGM2 MC2R GSC2 ANTXR1 TOB2 CELF4 TAPT1 ATP10D APCDD1 SLC38A11 COQ2 MSH2 NCAPH ATIC CERS6 TMEM184B FGFR3 DRC11 GPR17 ANKRD54 TRIOBP FNDC4 MAP2 DCAF4L1 SULT1C2 S100P MXD4 AIFM3 CCDC68 CROCC2 CLCN3 COX7B2 UXS1 TMEM33 ACKR3 POLR1A RASSF6 RPL3 ADAM17 HPS4 B3GNT7 YES1 GABRA2 CYP1B1 CYP20A1 KLHL23 IKZF2 DEFB131A CCT7 SLC35F6 MCAT LEF1 PPP2R2C PTPN4 WDR7 FGFBP2 BMPR2 GPR78 STAT1 SPR NEU2 DNAJC5G FGFBP1 CXCL2 FZD7 HHIP CSN3 SPINK2 CCKAR CHAC2 MFSD2B TBC1D14 CCDC157 SPATA31H1 DDX60 ZNF732 SDAD1 SNU13 HTN1 ASB3 NPPC MAPRE2 C18orf63 NOA1 SCLY KDELR3 TOM1 ACSL1 DNAJB7 SUPT7L OXER1 MRPS5 EHD3 C22orf15 ADH5 RAB1A NTSR2 BAZ2B CUL3 ACOX3 CLHC1 PEX13 NCF4 CXCR1 CNTNAP5 TSPAN5 KCNF1 AP1S3 SMR3B KIF3C POLI RTP5 TLX2 SORCS2 COMT PPM1B OBSL1 CYP2D7 LDB2 ACSL3 SNAP29 ARHGEF4 FAM228A SLC5A7 RMDN2 LRP1B TIMCC LIAS ELOVL6 LARP7 SLC4A3 SUSD2 HDLBP LRP2 MTNR1A CEP68 TXNRD2 TMPRSS11F KCTD17 KATNAL2 IL33R CTAGE1 KLHL30 SYCE3 SERPIND1 BARD1 PPP4R1 KIAA2012 EP300 XRCC6 SMAD4 PTPN13 MALT1 RASGEF1B ANKRD30BL L3MBTL2 SERTAD2 RRP7A ACVR2A ZNF280A PCGF1 PRKG2 HJURP ENAM NCAPH2 PCDH7 MIOX M1AP PROC PEX26 CGREF1 NIPAL1 MYOZ2 CHN1 HADHB COBLL1 HSPD1 MAPRE3 ETFDH RUFY4 RNF25 GPR39 LPIN2 FBXL5 PARD6G SH3RF1 BDH2 RAB31 GLI2 RMC1 TTC28 QPCT SPATS2L TTC21B ADAM23 NOAZFP MPHOSPH10 MERTK ADH7 MYT1L DNAJC27 TSHZ1 GFPT1 SLC4A4 ALPK1 UCHL1 HERC6 UFSP2 SNTG2 POTEJ ING2 DCDC2C MSGN1 DDX60L EXOSC9 SPC25 METAP1 GPD2 ITGB1BP1 IAH1 VPS54 ADAD1 ZBTB7C ASCC2 CDKL4 LCLAT1 EFEMP1 WNT7B EIF2AK3 IL2RB TANK CLASP1 CALM2 POLR2D FRYL RALBP1 FOSL2 SGCB L3MBTL4 LMAN1 OCIAD2 GRAP2 TMEM185B TRMT2A MAT2A BCL2L13 GPBAR1 OST4 UGP2 REG3A CENPA PASK ZFAND2B ATP5MC3 FAM110C ENPEP NHEJ1 TTC27 ASB1 PKD2 LMAN2L NOP14 CCDC149 SLC49A3 SEH1L NBAS HSBP1L1 CLTCL1 MAB21L4 UBXN4 MMAA CIMIP6 CYP2U1 OSBP2 CAPG LCORL APOB RAPGEF2 ALS2 LY75 NRBP1 MYOM1 ENPP6 ALG12 NMI ORC2 C1D DKK2 MC4R PLGLB1 ITGB6 ARL6IP6 RAB36 ABCB11 ALKAL2 MSX1 TRIM61 PLGLB2 BOLL IL37 FAT4 SLC4A1AP C2orf42 TTC29 RNF212 FZD5 SFXN5 NAP1L5 CHKB AMMECR1L PROKR1 ANK2 VEGFC SLC11A1 TGFBRAP1 CWC22 RUFY3 TBC1D1 ANKRD44 SAP30 RAB17 KIAA1328 DES BMP10 FEV BOK GLB1L ING5 DPYSL5 SELENOM FANCL NKX3-2 POTEC SNCA CCDC141 ANAPC4 DCAF17 SPON2 C22orf42 CACNA1I NPY2R MYO5B RBM43 CSNK1E MTTP CDH20 CXCR2 GALNT13 COQ10B DDX18 CYS1 ADGRL3 SYNGR1 TFIP11 TIGD1 POU3F3 PCGF3 CCL20 CKAP2L ABI2 PARVG SCFD2 SNRPD3 CLIP4 COLEC12 CBX7 MLPH IGFBP5 HECW2 CAPN10 NUCLEOLIN HDHD2 DHFR CRYBB1 STK32B ZFP42 CCDC178 GEN1 DMP1 AMTN DCAF16 GCC2 MAP3K20 TRIM2 GATB HELT OTOF SOCS6 TRPC3 RBPJ SULT1E1 LIMS2 SUMO1 CLRN2 CSF2RB TXNDC2 FIGN CFAP65 SMAD2 KCNH7 PER2 SMIM45 SIX2 UGT8 ATP5F1A EPHA5 CEP135 IL36B CBR4 SCOC MALL FBXW7 PIK3IP1 EIF2AK2 TMEM150C WDR33 SMARCAD1 CSDC2 HNRNPD LGI2 TRIM60 PPA2 CIMIP2C PSAPL1 ARL4C RAB11FIP5 TMEM87B GYPC BCS1L ATP9B RASL11B GALNT7 ACTR1B CNNM4 MREG CCDC88A MEIS1 GULP1 NCK2 TTN UGT2B15 TRIB2 SMYD5 BCL2L11 USP37 MOV10L1 TNIP3 BCL2 SOX11 ROCK2 IMMT EMILIN1 RESP18 INPP4A TIMM21 LONRF2 IBSP ANKRD17 RNF149 DGKQ RPS7 SEC24D TIGD4 TCF20 PACSIN2 ADCY3 NIF3L1 LIMK2 RNF4 DENND6B SELENOO UNC5C CAVIN2 SP100 SULT1C4 TMEM163 ELF2 LDLRAD4 TACR1 RSPH14 METTL21A QDPR SLC25A31 PTPRN FTCDNL1 ODAM NEFH SLC10A7 MYH9 UTP3 KREMEN1 PMAIP1 EVA1A KIF1A TMEFF2 GAS2L1 STATH SEC14L4 SERPINB11 GTSE1 DCTN1 TRIM54 GGT1 LHCGR MYO7B MAN2B2 RRH APELA HMSD CD8A COPS7B KLHL5 SNRPG XIRP2 C1QTNF6 SP110 EIF3D GNB1L BABAM2 EIF2B4 RNF185 HPF1 NOL4 GBA3 CPZ MAIP1 DHX57 RABL2B C4orf36 PREPL MN1 KLHL22 LYPD6 OSM KLB ATP5ME HTRA3 SULT6B1 SMR3A CFAP99 ACVR1C CNDP1 RMND5A GRSF1 PTCD3 NKX6-1 RETREG2 UGGT1 MBOAT2 MCFD2 COX18 ACTR2 NOL10 ZNF638 TSPYL6 DUSP19 HMX1 DGCR6 CHEK2 MRPL44 TMEM156 DRC1 CLNK STARD7 EFR3B APOL1 GSX2 TTC39C ARFIP1 PSMA8 TACC3 LARP1B GCG FAM184B DMC1 GYPE CXCL3 GALNT14 KCNS3 PMS1 ANKRD12 CYTIP ZGRF1 TMEM192 SPTBN1 PTPN18 EMX1 ZSCAN30 TMEM177 HGFAC STON1-GTF2A1L TSLIG2 HDAC4 PID1 APOBEC3B WDPCP LAMA1 MSTN UNC50 SMARCAL1 LZTR1 CEBPZ TMPRSS6 ALPI NPAS2 BMP2K ABCB6 JAKMIP1 CRELD2 TTC32 WDFY3 NCOA1 CTDP1 STBD1 STK39 GORASP2 STAP1 MTX2 CLDN5 SLC35G4 TMPRSS11B RIMBP3C RPL34 SGMS2 WDFY1 BTC TMEM237 HNRNPLL MRPS9 ATF2 ABCA12 UNC80 PRSS12 SCUBE1 MAP9 SMC6 OPRPN EMCN RHBDD3 DNAJC10 PDCL3 E2F6 GCKR RTN4 CMKLR2 ZNF513 DNAH6 SLC1A4 ACADL ZC3H8 TCF23 ADRA2C C2orf80 PLCL1 TUBB8B FAM168B MOB1B MAPK8IP2 NT5DC4 VAX2 PHETA2 POLN UGT2B10 FHL2 ST3GAL5 ATAD2B PAX3 RAMP1 PPM1F LMF2 ATL2 CAMKMT PDIA6 SLC39A8 BIN1 CASP3 GABRG1 LNX1 IL1B COMMD1 CNPPD1 DQX1 C1QL2 RFTN2 ZNF74 IL36R TRAPPC8 THOC5 IL17RA RAB27B ORC4 LIMCH1 DSG4 DUSP11 MAPK10 CYP27C1 STX18 CLDN24 ICA1L RNF150 IFT70A ECRG4 SERPINB12 FHDC1 HTRA2 CWH43 TMSB10 TOMM22 STK11IP SUN2 GRB14 CXXC4 SLC35E4 PNKD NEU4 CDH2 PKDCC AGXT TRMT44 CACNB4 CXCL1 LYAR MDH1 DRICH1 PYURF RPL9 RTKN SLC2A9 CCDC138 IL1RN SMIM43 TSN SH3TC1 RBFOX2 AGBL5 GREB1 ARHGAP25 NEURL3 CNOT6L UBXN2A TGFA SMCHD1 PDCD1 BOD1L2 HPGD CD207 MSANTD1 PLRG1 ERMN FRAS1 SH3BP2 FAM53A RABL2A AQP4 WBP2NL RASL10A ZSWIM2 FDCSP ELMOD3 NABP1 POMC CYP27A1 NEB COA5 PDE6B TBX1 RASGRP3 USP18 CRIM1 CENPC PSMD1 PF4V1 CNGA1 PPARA C2orf78 SCN3A GUCY1A1 ADGRA3 DYSF MXD1 KIF5C CABS1 CLGN PLA2G12A STAT4 EN1 PLB1 MYL1 ADA2 TET2 SFRP2 CABIN1 GK2 PPP1R7 CLUL1 TRIP12 STRADB MPP4 DNAL4 TMPRSS11E HELQ EHBP1 CIAO1 PDGFRA INHA NAGK POTEF TTLL12 APOBEC3H MED15 PNO1 NFU1 DBI RBMS1 MRPL53 PAIP2B SNRPD1 HAAO ABRAXAS1 ACTR3 LHFPL7 METTL14 STK16 OSBPL6 PDK1 KLF11 UBE2F SEC14L2 NELFA PRKRA SPOCK3 CAB39 COL5A2 STIM2 EPHA4 ELOA2 C4orf17 INTU RELL1 NEIL3 CXXC1 CALCRL UGT1A6 PRR14L UVSSA TPRKB PRODH DGKD MZT2B SLC30A9 HS1BP3 SPMAP2L POTEE RAB28 ATRAID KCNJ3 TRAPPC11 TGIF1 ZNF518B FSIP2 NDUFA6 C2orf66 NOSTRIN CEP192 COL6A3 ZNF397 SLC40A1 LIPT1 SGPP2 CCDC74A RPL31 NF2 SLC14A1 FGFRL1 TNFAIP6 PDHA2 METAP1D ANAPC10 CTDSP1 TRAK2 GUCD1 FAM241A ACTG2 SPHKAP ANKRD50 CFAP221 SEMA4F IWS1 WDR54 DOK1 ZFP36L2 MATN3 ZNF521 BPIFC PTH2R NRP2 FABP2 FLACC1 NUP35 ZNF514 RSAD2 CFC1B TMPRSS11A SCN2A LRPAP1 YIPF7 CCDC74B DYNAP SMIM14 LRRTM4 METTL5 TBCK CLOCK RNASEH1 PANX2 HOXD1 ATG4B RNF181 SGSM1 GGTLC2 TMEM178A CHRND TET3 VAPA BMPR1B DNAJB2 AFF1 MRPL35 SNED1 HNMT ZNF141 GPR155 RGPD1 ABHD18 LRRC66 ENTHD1 EREG DTNB MMP11 HYCC2 EML6 PPP6R2 TTLL1 SPDYA LRP2BP PPARGC1A THNSL2 GNPDA2 MTHFD2L METTL8 CFAP53 SLIT2 HERC5 AGFG1 MRPS18C APBB2 IRS1 SRBD1 QTMAN PACRGL WDR17 CRYBA4 YWHAQ C4orf46 CYP2D6 SP5 POLR2F NIPSNAP1 ASXL2 TRAPPC12 ITGA6 CDKL2 POU4F2 SCN9A SLC4A5 STPG2 COX7A2L PCDH10 HIC2 RBM44 SYN3 MCM5 TCF4 D2HGDH LGALS2 SERPINB3 DPP4 ST6GAL2 LRRC74B FAM228B FAT1 MGAT5 IL38 IDUA VAMP5 USP39 COLEC11 ANO7 MIEF1 SLC16A14 MSH6 POLDIP3 ZBED11 SEC14L3 FAM161A PDGFC TSLIG3A PLXNB2 CC2D2A C18orf32 ALPP TDO2 IL17REL KIDINS220 STAM2 MED28 GALM FBXO15 LRATD1 MYO3B ARPC2 GC ANXA10 PRDM5 SLC10A4 SLC16A8 ZNF532 LGALSL LAMTOR3 PNPLA5 FOXRED2 ROCK1 SIRAL2 TTLL4 KLF3 WWC2 DSG2 CORIN PLEKHM3 TAF1B DDT NPNT CATIP ZAR1 CAD PGCKA1 MAPK1 HAUS3 TCF7L1 YPEL5 NLRC4 NSD2 JOSD1 ZNF24 CFAP299 CDH7 SLC5A1 SNORC DCHS2 MIB1 ODAPH EMID1 ARAP2 LRAT FEZ2 AMER3 RBM46 CCDC148 SPRED2 RNF144A KLHL14 GTF3C3 EPG5 FIGLA HOXD10 RTL10 PIAS2 SNRNP200 IFT172 GLS GAB1 FAHD2A SLC5A6 EFCAB6 HPSE LOC102724197 REST CHMP3 EPAS1 NDUFAF7 CHMP1B KHK ARHGAP28 PCYOX1 PPIL2 SMAD1 CD28 KCNJ13 OTOS ACAA2 DYM RGS12 BOD1L1 ABCE1 HSPE1 DNER ODC1 EDNRA SF3A1 G3BP2 NOP58 ECEL1 DERL3 PITPNB PDCL2 CENPM AGPS IHH TXNDC9 DOK6 CELSR1 TMEM121B CHCHD5 PDLIM5 DCC INSIG2 PCDH18 ANKRD37 CYP4V2 MZT2A LPIN1 FARP2 RIT2 DYNC1I2 TMEM129 C2orf76 IL1A ARHGAP10 UBA6 GPRIN3 SSB TNFRSF13C ANKZF1 SESTD1 SLC25A12 BCL11A PUS10 CHST10 CAPN14 FRG1 SCN1A SH3BP4 ST8SIA3 IL18RAP SLC8A1 SF3B6 NDUFA10 KCNG3 MCUB ZAP70 NOCT SLC2A11 FECH ANKRD36B ARK2N SMC1B MARCO MAD2L1 TLR2 TMEM37 ERCC3 RAB6C CPLX1 C2orf92 ANKRD36 TRIML1 CFAP36 DAPL1 GNLY EIPR1 CXCL9 ADAM29 CPS1 CCDC117 TSGA10 LRRC30 GPR75 FAM149A CXCL5 DCLK2 FASTKD1 PF4 IL18R1 TNFRSF11A SLC67A2 GPC1 SF3B1 TBC1D19 PRR5 AQP12B CCDC121 KCTD8 ASPNAT LYPD6B UQCR10 PRKCE SOWAHB C4orf51 EXOC1 AKAIN1 TFPI WDR35 TMBIM1 VIL1 SKA1 NFXL1 GAL3ST2 PNPLA3 ABCG2 IMPACT SHISA3 WNT6 KIAA0232 R3HDM1 STARD6 GABRB1 PRKD3 SLC25A18 GPR35 CMPK2 FBXO11 MMADHC DPP10 JADE1 WDR43 FAM178B UBE2L3 NT5C1B RAB10 SLC25A17 NEDD4L CDS1 LYPD1 NOTO ARLN PRR27 MC5R REG3G EIF5B NDUFV2 SGSM3 TMEM131L FOXN2 RHOH PALLD THAP9 PIKFYVE YIPF4 HOXD3 KLHL8 FSTL5 TOGARAM2 MRPL1 TRIML2 SERPINB13 DUSP28 SERPINB5 CNRIP1 CXCR4 DHRS9 DIS3L2 EML4 GRK3 NMS PELI1 SMDT1 PLEKHH2 MFF P2RX6 KCTD18 CATSPERT CPLX4 FAP RHOQ TMEM154 PPP1R1C KCNK3 SLC4A10 PUM2 PPEF2 PDE11A SLC3A1 ZNF519 OTX1 ME2 FNIP2 GRXCR1 MRFAP1 KCNK12 DDX1 PTMA ITPRIPL1 SPAG16 TANGO2 NMU FBXO8 PLA2R1 RAD51AP2 CEP76 ALPG CFC1 TADA2B DIPK1C SEZ6L SEC24B PCARE TP53I3 PDS5A ABCG5 HTT SEL1L3 IL2 TXNL4A MEI1 TBC1D9 NPHP1 ACMSD MICALL1 DRG1 MDH1B MND1 SERHL2 TNRC6B PHOX2B STK25 AP1B1 MBP HMGB2 THOC1 BEND4 MCEE BZW1 GPR148 TBC1D8 GALNT5 PAPSS1 C2orf68 H1-0 HOXD8 CHST9 GREB1L SMTN RGPD8 FSHR GPATCH11 NPTXR HTN3 AFP AAK1 NFE2L2 FAM124B PIGN TMEM165 TUBA8 ERLEC1 CTBP1 TMEM144 SGO2 MAEA CCDC150 MGAT4A ASTL CCNA2 C4orf50 RAPH1 SPCS3 PTGR3 TLR3 KRTCAP3 SPEG ANTXR2 NEUROG2 TOP3B PXDN TRMT10A CCDC134 NDST4 ARL9 EIF4E NAB1 NGEF BID UGT2B4 CFAP97 ADH1A MTCL1 SHISAL1 DLX1 TMEM127 CYTL1 CBX6 PITX2 FREM3 SCD5 TNIP2 ZNF516 PHOSPHO2 CLEC4F GUCY1B1 SULT1C3 TRABD2A SP140 ATP6V1B1 MTLN GAD1 ANKRD30B BANK1 RNPEPL1 ISX STEAP3 NDUFB3 ARSJ SLC9A2 CIMAP1B KCNG2 STOX2 ZDBF2 CRYBA2 EWSR1 CYB5A SOCS5 ADH1B ZNG1B CENPU UBE2D3 HOXD9 PRADC1 DCK ATG16L1 BST1 KLHL2 POLR1B TPO PSMD14 TKTL2 RPS27A SPATA3 TMEM191C DNPEP RBM45 SPATA18 AFAP1 CRIPT USO1 GRK4 ALPK2 B3GALT1 USP40 PPP3R1 SERPINB7 BBS5 HOXD12 EPGN CCDC110 RFX8 TXK AGAP1 TTC38 MPPED1 KCNIP4 GYPA TMEM175 C1QTNF7 RXFP1 FKBP1B SCN7A CYB5R3 ACYP2 INHBB LYG1 WDR1 IGFBP2 TMEM214 SNRNP27 NAGA PFN4 CTLA4 COPS8 TUBA3E MAFF FN1 FGF5 PSME4 TAB1 F11 EPCAM MGST2 GK3 ARMC9 LRRC75B RAP1GDS1 SCARB2 CAMK2D XPNPEP3 CASP6 RTL6 GSTT2 ZNF721 RBKS ST8SIA5 SPMIP2 MFSD8 GRPEL1 PDE5A CCDC142 OTOP1 TNP1 OCIAD1 USP46 PRR30 USP14 NEMP2 WDR75 UGT2A3 DHX15 SLC9B2 SAMM50 NR3C2 RETSAT GGA1 SH3BP1 TRPM8 DSEL MTMR3 PHLPP1 CABP7 CHRNA1 PRIMPOL FRZB TMEM150A NAT8 CSRNP3 NMUR1 LCT PPP1R21 NDST3 ALB SLC39A10 N4BP2 HPCAL1 ETAA1 MCM6 TCN2 HDHD5 RGL4 GATA6 TMPRSS11D AOX1 SCTR THAP4 ASIC4 ATG9A MYO1B HS3ST1 MPPE1 TXN2 ARSA TTC31 KDM3A HNRNPA3 MMRN1 AIMP1 PLAC8 ZBTB49 CNOT9 FGF2 VAMP8 SH3D19 SEC11C AGA ANXA4 USP53 AFF3 PATZ1 NCKAP1 LOXHD1 CCBE1 CENPO SERPINB8 SIX3 HSD17B11 CDCA7 TIMP3 CRYGA ZNF142 SLC25A4 ZNF804A ETNPPL NAF1 NKX1-1 PRPF40A C4orf33 CCDC158 RNMT SKOR2 C1GALT1C1L JCHAIN SELENOI WNT10A KRCC1 PIGF SLC7A11 HTR2B FOXD4L1 CECR2 LIN54 PGRMC2 MFAP3L ASAP2 HMOX1 SMIM21 GRIA2 HOPX CXCL11 STAMBP HNRNPDL ANKAR TTLL8 EPB41L3 FABP1 TRABD RHOB IL36G ENOPH1 TMEM128 MAPK11 RNF215 SPRY1 GEMIN6 ACP1 DOCK10 MRFAP1L1 WDCP GNRHR ART3 PPID CPEB2 CCNT2 PNPT1 SHROOM3 DYNC2LI1 HOXD4 AAMP MGAT4D EFHD1 TLK1 TIFA FAM47E TUBB6 GALNT3 KANSL3 DCTD RPL17 LSM6 UPB1 CCDC116 SAG EGF EPC2 CARD10 FAM114A1 THUMPD2 CISD2 RGPD2 SDC1 ICOS PTPRM TYMS PECR CDPF1 PCBP1 VIT DAPP1 TEX261 AADAT TMEM247 CEP44 AMBN PROM2 HEATR5B ZEB2 KCNIP3 DTHD1 ATP6V1C2 MRPL40 UGDH POLR2B KYNU RGPD4 ZNF407 SBF1 RFC1 CHPF AP1AR PRKAG3 MRPL19 WDR19 CARF RASD2 BLOC1S4 LRIT3 RTTN GPAT2 ADGRF3 DNAJB14 TTC7A SP9 MPV17 SCRG1 MYL12BP2 APLF TIA1 MTA3 AKAP19 CERKL XRCC5 TEX44 CCDC93 EPB41L5 DNAH7 ABCG8 SOS1 EIF4ENIF1 FAM13A ARK2C UGT2B7 DRD5 MITD1 ADD1 CHRNA9 IL36A GGCX POLE4 CASP8 PREB TDRD15 CNOT11 TACR3 RND3 PIK3C3 CCDC85A RPL37A NFKB1 RHBDD1 GCA SPECC1L METTL4 COPS9 AQP12A NDUFC1 LDAH INO80C ACOXL PPM1K HERC3 SNX17 IGL SCRN3 CAPN13 LYG2 CDH19 COL25A1 TGOLN2 NAAA ADH1C MANBA ARVCF TUBA4A BBS7 FAM227A SLC66A3 ANXA5 MBD5 GLRB ANXA3 RBFA STK36 GSTCD INPP4B ASB5 C22orf31 NETO1 LNPK CCNG2 PGAP1 TEC
